Paper: PMC9687164
Gene lists read by software from the paper's tables and supplementary files (Rummagene). Names were converted to human gene symbols, whatever the organism studied; row order is not kept.

Column: biology-11-01569.nxml--Donor
Caption: al. method [29] calculated using the unknown ancestry and fragmentary equations are presented in **Table 9**  Rib age estimates using Cho et al. [29] unknown ancestry equations showing the known age, osteon population density (OPD), and point age estimates for both the pre and post-burn samples by donorOPDD1D2D3D4D5D6
Genes (5): ACKR2, DIO2, DIO3, FLNA, MAB21L3
